Paper: PMC10188344
Gene lists read by software from the paper's tables and supplementary files (Rummagene). Names were converted to human gene symbols, whatever the organism studied; row order is not kept.

Column: aging-15-204658-s007.xlsx-Table_S6-Supplementary_Table_6_Differential_expressed_cellular_senescence-related_genes_expression_profile
Caption: dataset, 309 up-regulated and 31 down-regulated cellular senescence-related genes were found (Figure 1C and **Supplementary Table 6**)
Genes (117): ABCA8, ANKRD29, ANLN, APOBEC3B, ASF1B, ASPM, AURKA, AURKB, BIRC5, BUB1, BUB1B, CAP2, CCNA2, CCNB1, CCNB2, CCNE1, CD163L1, CDC20, CDC25C, CDC45, CDC6, CDCA3, CDCA5, CDCA8, CDK1, CDKN2A, CDKN2B, CDKN3, CDT1, CENPA, CENPF, CENPK, CENPM, CENPW, COL15A1, CXCL10, CXCL14, DEPDC1B, DLGAP5, DTL, E2F1, ECT2, ELOVL2, ENPP2, ESM1, ETV4, EXO1, FAM111B, FANCI, FOS, FOXM1, GINS1, GINS2, GTSE1, H4C8, HJURP, HMMR, IGSF3, KCNN2, KIF20A, KIF23, KIF2C, KIF4A, KIFC1, MAD2L1, MCM2, MDK, MELK, MKI67, MND1, MNS1, MT1E, MYBL2, NCAPG, NCAPH, NDC80, NEK2, NUF2, OIP5, PAQR4, PARPBP, PBK, PCLAF, PKMYT1, PLK1, PRC1, PRR11, PTTG1, RACGAP1, RAD51, RAD51AP1, RAD54L, RBM24, RMI2, RPL39L, RRM2, SACK1D, SCARA3, SERPINE1, SKA1, SKA3, SLC1A1, SORT1, SPC25, STC1, TCF19, TMEM45A, TOP2A, TPX2, TRIP13, TROAP, TTK, UBE2C, UBE2T, UHRF1, WDR76, ZWINT

Column: aging-15-204658-s008.xlsx-Table_S7-Supplementary_Table_7_The_outcomes_of_univariate_and_multivariate_cox_regression_analyses_for_DEGs_associated_with_cellular_senescence
Caption: were identified as associated with HCC patient prognosis by univariate and multivariate Cox analyses (**Supplementary Table 7**)
Genes (93): ABCA8, ANLN, ASF1B, ASPM, AURKA, AURKB, BIRC5, BUB1, BUB1B, CCNA2, CCNB1, CCNB2, CDC20, CDC25C, CDC45, CDC6, CDCA3, CDCA5, CDCA8, CDK1, CDKN2A, CDKN2B, CDKN3, CDT1, CENPA, CENPF, CENPK, CENPM, CENPW, DEPDC1B, DLGAP5, DTL, E2F1, ECT2, ETV4, EXO1, FAM111B, FANCI, FOXM1, GINS1, GINS2, GTSE1, HJURP, HMMR, IGSF3, KIF20A, KIF23, KIF2C, KIF4A, KIFC1, MAD2L1, MCM2, MELK, MKI67, MND1, MYBL2, NCAPG, NCAPH, NDC80, NEK2, NUF2, OIP5, PAQR4, PBK, PKMYT1, PLK1, PRC1, PRR11, PTTG1, RACGAP1, RAD51, RAD51AP1, RAD54L, RMI2, RRM2, SACK1D, SERPINE1, SKA1, SKA3, SORT1, SPC25, TCF19, TMEM45A, TOP2A, TPX2, TRIP13, TROAP, TTK, UBE2C, UBE2T, UHRF1, WDR76, ZWINT

Column: aging-15-204658-s008.xlsx-Table_S7-Unnamed_6
Caption: were identified as associated with HCC patient prognosis by univariate and multivariate Cox analyses (**Supplementary Table 7**)
Genes (26): ASF1B, BUB1, CCNB2, CDCA5, CDCA8, CDKN3, CENPA, CENPF, CENPW, DLGAP5, ETV4, GINS1, GINS2, HJURP, HMMR, IGSF3, NCAPG, NDC80, PAQR4, PBK, PKMYT1, PTTG1, RAD54L, SPC25, TOP2A, TTK
